Paper: PMC13724679
Source: Rummagene, which extracts columns of genes from supplementary tables. Genes are given as human symbols even where the study used another organism, and not in the table's order.

Column: 10753_2026_2571_MOESM2_ESM.xlsx-Table_S3-Unnamed_1
Genes (16): APP, CASP1, HMOX1, HSP90AB1, MEFV, NFKB1, NFKB2, NLRP3, P2RX7, PANX1, PSTPIP1, PYCARD, RELA, SUGT1, TXN, TXNIP
